Paper: PMC4865367
Source: Rummagene, which extracts columns of genes from supplementary tables. Genes are given as human symbols even where the study used another organism, and not in the table's order.

Column: elife-12845-supp1.xlsx-Supplementary_File_1B-Unnamed_2
Caption: qRT-PCR for expression of planarian muscle markers before sequencing (Methods, Figure 1—figure supplement 1A–C, **Supplementary file 1A**)  Summary of mRG data from single-cell RNA sequencing data, ISH screen, and RNAi screen.(A) Single-cell library information. (B) Top 12 significant genes defining principal components (PC) 1 and 2. (C) Anterior (regions 1-3) versus Posterior (regions 8-10) SCDE analysis and ISH results. (D) Head (region 1) versus post-pharyngeal (regions 7-9) SCDE analysis and ISH results. (E) Pre-pharyngeal (regions 2-4) versus post-pharyngeal (region 10) SCDE analysis and ISH results. (F) List of 44 mRGs. (G) RNAi summary. (H) qRT-PCR primers.DOI: http://dx.doi.org/10.7554/eLife.12845.021
Genes (27): ACTG1, ARHGEF17, CBFB, CD151, CHST1, CNN3, COL1A2, COL24A1, COL4A6, COTL1, DMD, EGR3, EPB41L2, FABP7, FBN2, FLNA, GLIPR2, LRRC75A, MEX3D, PKM, SPTBN1, TAGLN3, TNNI2, TP53, VIL1, XIRP2, ZFHX3

Column: elife-12845-supp1.xlsx-Supplementary_File_1F-Unnamed_13
Genes (29): AXIN2, CSMD1, CTNNB1, DNAJB13, EFR3B, FGFR3, FGFRL1, FHIP1A, FZD10, FZD4, FZD5, FZD9, HOXA9, HOXB7, HOXC12, HOXC6, IGFALS, NOTUM, PKNOX2, PRKAG1, SFRP5, SP3, WLS, WNT1, WNT11, WNT2B, WNT4, ZIC2, ZIC3
